Paper: PMC12595586
Source: Rummagene, which extracts columns of genes from supplementary tables. Genes are given as human symbols even where the study used another organism, and not in the table's order.

Column: IJI-52-371.nxml-TABLE_1-Gene
Genes (6): TIRAP, TLR1, TLR4, TLR7, TLR8, TLR9
